Source: Rummagene, which extracts columns of genes from supplementary tables. Genes are given as human symbols even where the study used another organism, and not in the table's order.

Genes (275): A1CF, ACIN1, AGO2, AHNAK, ALG13, ANKHD1, ANKRD17, APOBEC3H, ASCC3, ASS1, BCLAF1, BICC1, BUD13, C4BPA, CANX, CASC3, CCAR1, CCAR2, CCDC9, CDK11B, CDKN2A, CEBPZ, CFAP65, CHD3, CHERP, CNOT1, COL14A1, CPSF7, CRNKL1, CSDE1, CSTF2, DAZL, DBR1, DCD, DDX10, DDX24, DDX43, DDX50, DDX53, DDX54, DDX55, DEK, DHX34, DHX36, DHX38, DHX57, DHX9, DIDO1, DPPA5, DSP, DYNC1H1, DZIP3, EIF1AX, EIF3A, EIF3C, EIF4G1, EIF4G3, EIF5B, ELAVL2, EMG1, ENOX1, ESF1, ESRP1, FASN, FASTKD5, FAU, FLNA, FLNB, FMC1-LUC7L2, FRG1, FTSJ3, FUBP1, FXR2, GANAB, GCN1, GEMIN5, GNL3L, GOLGB1, GPATCH8, GSPT2, H1-2, H1-3, H1-4, H1-5, HDLBP, HEATR1, HEATR6, HELZ2, HERC5, HLTF, HMGB2, HMGB3, HNRNPCL1, HNRNPH2, HNRNPM, HSP90AB1, HSPA8, HSPG2, HTATSF1, HUWE1, IFI16, ISG20L2, KHDRBS2, KMT2C, L1TD1, LARP4B, LRP1, LSM14A, MACF1, MAGOH, MARF1, MDN1, MEPCE, MEX3B, MEX3C, MKI67, MKRN3, MOV10L1, MRPS31, MTIF2, MYH9, NACA2, NCBP3, NKAP, NKRF, NLRP11, NOL6, NOLC1, NOM1, NOP14, NOP53, NPM1, NSUN2, NUFIP2, OASL, OTUD4, PABPC1, PABPC3, PABPC5, PCBP1, PDCD11, PELP1, PHF6, PLEC, PNN, POLR1G, POLR2B, POLRMT, POP1, PPARGC1B, PPIG, PPIL4, PPP1R10, PPRC1, PRKDC, PRPF6, PRPF8, PRRC2A, PSPC1, PUM2, PUM3, R3HDM2, RADX, RALY, RAVER1, RBBP6, RBFOX1, RBM10, RBM11, RBM12B, RBM19, RBM20, RBM25, RBM26, RBM34, RBM42, RBM45, RBM46, RBM47, RBM6, RBMX, RBMXL1, RBMXL2, RBMXL3, RIMS1, RNF113A, RNF113B, RPGR, RPL13, RPL22, RPL5, RPP25L, RPS27, RRP9, RTN4, SAMSN1, SCAF11, SCAF4, SCAF8, SCG3, SERPINH1, SETD1A, SETD1B, SF3A1, SF3B1, SFN, SLC25A5, SLC35G6, SLTM, SMC1A, SND1, SNRNP200, SNRPN, SORBS2, SPEN, SPTAN1, SRFBP1, SRP14, SRP68, SRRM2, SRRT, SRSF2, STAU2, SUGP2, SUPT6H, SYNE1, SYNJ1, TCERG1, TCF20, TCF25, TDRD10, TDRD3, TENT5A, TEP1, TEX10, THRAP3, TLR2, TNS1, TOP2A, TPR, TRIM56, TRMT10C, TUBB4A, TWF2, U2AF1, U2AF2, UBA1, UBC, UPF3B, URB2, UTP14A, UTP20, UTP3, WBP11, WDR6, XIRP1, XRN2, YLPM1, YTHDC1, YTHDF1, ZC3H11A, ZC3H12A, ZC3H12B, ZC3H13, ZC3H3, ZC3H4, ZC3H7B, ZFC3H1, ZFP36, ZFR, ZFR2, ZNF239, ZNF598, ZNF622, ZNF768
Column: krnb-15-01-1391436-s004.xlsx-RBPs_enriched_for_mutation-ENSID
Caption: Supp_Tab2.xlsx

Genes (281): A1CF, ACIN1, AGO2, AHNAK, ALG13, ANKHD1, ANKRD17, APOBEC3H, ASCC3, ASS1, BCLAF1, BICC1, BUD13, C4BPA, CANX, CASC3, CCAR1, CCAR2, CCDC9, CDK11B, CDKN2A, CEBPZ, CFAP65, CHD3, CHERP, CNOT1, COL14A1, CPSF7, CRNKL1, CSDE1, CSTF2, DAZL, DBR1, DCD, DDX10, DDX24, DDX43, DDX50, DDX53, DDX54, DDX55, DEK, DHX34, DHX36, DHX38, DHX57, DHX9, DIDO1, DPPA5, DSP, DYNC1H1, DZIP3, EIF1AX, EIF3A, EIF3C, EIF4G1, EIF4G3, EIF5B, ELAVL2, EMG1, ENOX1, EPPK1, ESF1, ESRP1, FASN, FASTKD5, FAU, FLNA, FLNB, FRG1, FTSJ3, FUBP1, FXR2, GANAB, GCN1, GEMIN5, GNL3L, GOLGB1, GPATCH8, GSPT2, H1-2, H1-3, H1-4, H1-5, HDLBP, HEATR1, HEATR6, HELZ2, HERC5, HLTF, HMGB2, HMGB3, HNRNPCL1, HNRNPH2, HNRNPM, HSP90AB1, HSPA8, HSPG2, HTATSF1, HUWE1, IFI16, ISG20L2, KHDRBS2, KMT2C, L1TD1, LARP4B, LENG9, LRP1, LSM14A, LUC7L2, MACF1, MAGOH, MARF1, MDN1, MEPCE, MEX3B, MEX3C, MKI67, MKRN3, MOV10L1, MRPS31, MTIF2, MYH9, NACA2, NBPF10, NCBP3, NKAP, NKRF, NLRP11, NOL6, NOLC1, NOM1, NOP14, NOP53, NPM1, NSUN2, NUFIP2, OASL, OTUD4, PABPC1, PABPC3, PABPC5, PCBP1, PCDH20, PDCD11, PELP1, PHF6, PLEC, PNN, POLR1G, POLR2B, POLRMT, POP1, PPARGC1B, PPIG, PPIL4, PPP1R10, PPRC1, PRKDC, PRPF6, PRPF8, PRRC2A, PSPC1, PUM2, PUM3, R3HDM2, RADX, RALY, RAVER1, RBBP6, RBFOX1, RBM10, RBM11, RBM12B, RBM15B, RBM19, RBM20, RBM25, RBM26, RBM34, RBM42, RBM45, RBM46, RBM47, RBM6, RBMX, RBMXL1, RBMXL2, RBMXL3, RIMS1, RNF113A, RNF113B, RPGR, RPL13, RPL22, RPL5, RPP25L, RPS27, RRP9, RTN4, SAMSN1, SCAF11, SCAF4, SCAF8, SCG3, SERPINH1, SETD1A, SETD1B, SF3A1, SF3B1, SFN, SLC25A5, SLC35G6, SLTM, SMC1A, SND1, SNRNP200, SNRPN, SORBS2, SPEN, SPTAN1, SRFBP1, SRP14, SRP68, SRRM2, SRRT, SRSF2, STAU2, SUGP2, SUPT6H, SYNE1, SYNJ1, TCERG1, TCF20, TCF25, TDRD10, TDRD3, TENT5A, TEP1, TEX10, THRAP3, TLR2, TNS1, TOP2A, TPR, TRIM56, TRMT10C, TUBB4A, TWF2, U2AF1, U2AF2, UBA1, UBC, UPF3B, URB2, UTP14A, UTP20, UTP3, WBP11, WDR6, XIRP1, XRN2, YLPM1, YTHDC1, YTHDF1, ZC3H11A, ZC3H12A, ZC3H12B, ZC3H13, ZC3H3, ZC3H4, ZC3H7B, ZCCHC3, ZFC3H1, ZFP36, ZFR, ZFR2, ZNF239, ZNF598, ZNF622, ZNF768
Column: krnb-15-01-1391436-s004.xlsx-RBPs_enriched_for_mutation-Gene
Caption: Supp_Tab2.xlsx

Genes (898): A1CF, ABCF1, ACIN1, ACO1, ACTN4, ADAR, ADARB1, ADARB2, ADD1, ADK, AEN, AGO1, AGO2, AGO3, AHNAK, AKAP1, AKAP17A, AKAP8, AKAP8L, ALDH18A1, ALDOA, ALG13, ALKBH8, ANKHD1, ANKRD17, ANXA11, ANXA2, ANXA7, APEH, APEX1, API5, APOBEC3B, APTX, AQR, ARCN1, ARF1, ARHGEF1, ARL6IP4, ASCC1, ASCC3, ASS1, ATXN2, ATXN2L, BAG4, BCLAF1, BICC1, BMS1, BUD13, BYSL, BZW1, BZW2, C11orf68, C14orf93, C19orf47, C1orf35, C4BPA, CALR, CANX, CAPRIN1, CASC3, CAST, CAVIN1, CCAR1, CCAR2, CCDC137, CCDC59, CCDC86, CCDC9, CCDC9B, CCT3, CCT4, CCT6A, CDC40, CDC5L, CDK11B, CDK13, CDKN2A, CEBPZ, CELF2, CELF4, CELF6, CFAP65, CHCHD1, CHD2, CHD3, CHERP, CHLSN, CIRBP, CLASRP, CLK3, CLNS1A, CLTC, CNOT1, CNOT4, COA6, COL14A1, CORO1A, CPEB2, CPEB3, CPEB4, CPNE3, CPSF6, CRKL, CRNKL1, CSDC2, CSDE1, CSNK1E, CSTF1, CSTF2T, CSTF3, CTNNA1, CWC15, DAP3, DAZ2, DAZAP1, DAZL, DBR1, DCAF13, DCD, DCN, DDX10, DDX17, DDX18, DDX21, DDX23, DDX27, DDX28, DDX31, DDX39B, DDX3X, DDX41, DDX42, DDX43, DDX49, DDX5, DDX50, DDX52, DDX54, DDX55, DDX56, DDX6, DEK, DGKQ, DHX15, DHX16, DHX29, DHX30, DHX34, DHX36, DHX38, DHX57, DHX9, DIAPH1, DIDO1, DIMT1, DIS3, DKC1, DNAJC2, DNAJC21, DNM1, DNTTIP2, DROSHA, DSP, DUS3L, DUSP11, DYNC1H1, DYNC1LI1, DZIP3, EED, EEF1A1, EEF1G, EEF2, EFTUD2, EIF2AK2, EIF2S2, EIF3A, EIF3B, EIF3C, EIF3E, EIF3G, EIF3H, EIF4A1, EIF4A2, EIF4ENIF1, EIF4G1, EIF4G2, EIF4G3, EIF4H, EIF5, EIF5A, EIF5A2, EIF5B, ELAC2, ELAPOR1, ELAVL1, ELAVL3, ELAVL4, ENO1, ENOX1, ENOX2, EPPK1, ERAL1, ESF1, ESRP1, ESRP2, ETF1, EWSR1, EXOSC1, EXOSC10, EXOSC2, EXOSC9, EZR, FAM120A, FAM133B, FAM50A, FARSA, FASN, FASTKD1, FASTKD2, FASTKD3, FASTKD4, FASTKD5, FBL, FBRSL1, FDPS, FIP1L1, FKBP3, FKBP4, FLNA, FLNB, FMR1, FNDC3A, FNDC3B, FSAF1, FTSJ3, FUBP1, FUBP3, FUS, FXR1, FXR2, G3BP2, GANAB, GAPDH, GCN1, GEMIN5, GFM1, GIGYF2, GLRX3, GNL2, GNL3, GOLGB1, GPATCH4, GPATCH8, GRB2, GRN, GRWD1, GSPT1, GSPT2, GTF2E2, GTF2F1, GTF3A, GTPBP1, GTPBP10, GTPBP4, H1-0, H1-10, H1-2, H1-3, H1-4, H1-5, HDAC2, HDGF, HDLBP, HEATR1, HEATR6, HELZ, HELZ2, HERC5, HEXIM1, HK2, HMCES, HMGB1, HMGN2, HNRNPA1L2, HNRNPA3, HNRNPAB, HNRNPC, HNRNPD, HNRNPDL, HNRNPF, HNRNPH1, HNRNPH2, HNRNPK, HNRNPL, HNRNPLL, HNRNPM, HNRNPR, HNRNPUL1, HNRNPUL2, HOXB6, HSP90AA1, HSP90AB1, HSP90B1, HSPA5, HSPA8, HSPA9, HSPD1, HSPG2, HTATSF1, HUWE1, IFI16, IFIT2, IFIT5, IGF2BP1, IGF2BP2, IGF2BP3, ILF2, ILF3, IMMT, IMP4, IPO5, IREB2, ISG20L2, ISY1, JUN, KHDRBS1, KHDRBS2, KHDRBS3, KHSRP, KIF1C, KIN, KMT2C, KNOP1, KPNB1, KRI1, KRR1, KTN1, KYAT3, L1TD1, L3MBTL3, LARP1, LARP1B, LARP4, LARP4B, LARP6, LARP7, LAS1L, LBR, LEMD3, LENG9, LIN28B, LRP1, LRPPRC, LSG1, LSM11, LSM14A, LSM4, LTA4H, LUC7L2, LUC7L3, LYAR, MACF1, MAGOH, MAK16, MAP4, MAPRE1, MARF1, MARK2, MATR3, MAZ, MBNL1, MBNL2, MBNL3, MCAT, MCM3AP, MCTS1, MDN1, MECP2, MEPCE, MEX3A, MEX3B, MEX3C, MEX3D, MKI67, MKRN1, MKRN3, MOV10, MOV10L1, MPHOSPH10, MRM1, MRPL1, MRPL11, MRPL13, MRPL15, MRPL19, MRPL2, MRPL20, MRPL22, MRPL28, MRPL3, MRPL41, MRPL44, MRPL9, MRPS11, MRPS26, MRPS30, MRPS31, MRPS35, MRPS5, MRPS7, MRPS9, MRTO4, MSI1, MTDH, MTHFSD, MTIF2, MTPAP, MTREX, MYBBP1A, MYEF2, MYH9, MYO18A, MYO5A, NAA15, NAF1, NAP1L1, NASP, NAT10, NBPF10, NCBP3, NCOA5, NELFE, NFX1, NGRN, NKAP, NKRF, NLRP11, NMD3, NMT1, NOA1, NOC3L, NOC4L, NOL10, NOL11, NOL6, NOL7, NOL8, NOM1, NOMO1, NOMO2, NOMO3, NONO, NOP14, NOP53, NOP56, NOP9, NOVA1, NSRP1, NSUN2, NSUN6, NTPCR, NUCLEOLIN, NUDT21, NUFIP1, NUFIP2, NUP42, NUSAP1, NXF1, OASL, OLA1, OTUD4, P4HB, PABPC1, PABPC1L, PABPC3, PABPC4, PABPC4L, PABPC5, PABPN1, PAK1IP1, PAN3, PARN, PARP1, PARP10, PARP12, PARP14, PATL1, PCBP2, PCBP4, PCDH20, PCSK9, PDAP1, PDCD11, PDIA3, PELP1, PES1, PHF5A, PKM, PKN2, PLEC, PNISR, PNN, PNO1, PNPT1, POLDIP3, POLR1F, POLR1G, POLR2A, POLR2B, POLRMT, POP1, POP7, POU5F1, PPARGC1A, PPARGC1B, PPHLN1, PPIB, PPIE, PPIG, PPP1CC, PPP1R10, PPRC1, PQBP1, PRKDC, PRKRA, PRP4K, PRPF3, PRPF31, PRPF38A, PRPF38B, PRPF40A, PRPF6, PRPF8, PRR3, PRRC2A, PRRC2B, PRRC2C, PSIP1, PSMC1, PSPC1, PTBP2, PTCD2, PTCD3, PTPN1, PUF60, PUM1, PUM2, PUM3, PURB, PURG, PUS7, PWP1, PWP2, QKI, R3HDM1, R3HDM2, RADX, RALYL, RAN, RARS2, RAVER1, RBBP6, RBFOX1, RBFOX2, RBFOX3, RBM10, RBM11, RBM12, RBM12B, RBM14, RBM15, RBM15B, RBM17, RBM18, RBM19, RBM20, RBM22, RBM23, RBM25, RBM26, RBM27, RBM28, RBM33, RBM34, RBM39, RBM41, RBM43, RBM44, RBM45, RBM46, RBM47, RBM5, RBM6, RBM7, RBMS1, RBMS2, RBMX, RBMXL1, RBMXL2, RC3H1, RC3H2, RCC2, RDX, REPIN1, REXO4, RIMS1, RNF113B, RNPC3, RNPS1, RO60, ROCK2, RPF1, RPGR, RPL10, RPL10A, RPL11, RPL12, RPL15, RPL22, RPL23, RPL24, RPL29, RPL3, RPL32, RPL36A, RPL5, RPN1, RPP25, RPS18, RPS20, RPS21, RPS7, RPS9, RRBP1, RRP1, RRP12, RRP15, RRP7A, RRP8, RRP9, RRS1, RSL1D1, RSRC2, RTCA, RTF1, RTN4, SAFB, SAFB2, SAMD14, SAMD4A, SAMD4B, SAMSN1, SARS2, SART1, SART3, SCAF11, SCAF4, SCAF8, SCG3, SDAD1, SEC23IP, SEC61B, SEC63, SECISBP2L, SERPINH1, SETD1A, SETD1B, SF1, SF3A2, SF3A3, SF3B2, SF3B3, SF3B4, SFMBT2, SFPQ, SFSWAP, SLC16A3, SLC25A5, SLC35G6, SLC3A2, SLTM, SMC1A, SND1, SNRNP200, SNRNP35, SNRNP70, SNRPA, SNRPA1, SNRPB, SNRPB2, SNRPD2, SNRPD3, SNRPE, SNRPN, SNTB2, SNW1, SON, SORBS2, SPATS2L, SPEN, SPOUT1, SPTAN1, SPTBN1, SRBD1, SREK1, SRFBP1, SRP19, SRP54, SRP68, SRP72, SRPK2, SRPRA, SRRM1, SRRM2, SRRT, SRSF1, SRSF5, SRSF7, SSB, STAU1, STAU2, STRAP, STRBP, SUB1, SUCLG1, SUGP1, SUGP2, SUMO1, SUPT16H, SUPT5H, SUPT6H, SUPV3L1, SURF2, SURF6, SYF2, SYNCRIP, SYNE1, SYNJ1, SYNJ2, TAF15, TAGLN2, TASOR, TBCA, TBL2, TCERG1, TCF20, TCF25, TCOF1, TCP1, TDRD10, TDRD3, TEFM, TENT4B, TENT5A, TEP1, TES, TEX10, TFAM, TFB1M, TFB2M, TFRC, THRAP3, THUMPD2, THUMPD3, TIA1, TIAL1, TIPARP, TLR2, TMA16, TMEM63A, TNPO1, TNRC6A, TNRC6B, TNRC6C, TNS1, TOP1, TOP2A, TOP3B, TPR, TRA2A, TRAP1, TRIM25, TRIM28, TRIM56, TRIM71, TRIP6, TRMT1, TRMT10A, TRMT10C, TRMT1L, TRMT2A, TRMT6, TSFM, TSLIG3A, TSLIG3B, TSNAX, TTC14, TUBB, TUBB2A, TUBB2B, TUBB4A, TUFM, TUT1, TUT4, TUT7, TWF2, U2AF1L4, U2AF2, U2SURP, UBA1, UBAP2, UBAP2L, UBC, UBE2O, UBFD1, UBTF, UCHL5, UNK, UPF1, UPF3B, URB1, URB2, USO1, USP10, USP36, UTP14A, UTP14C, UTP15, UTP20, UTP23, UTP25, UTP4, VCP, VIRMA, WBP11, WDR3, WDR33, WDR46, WDR6, WDR75, XIRP1, XRCC5, XRCC6, XRN1, XRN2, YARS1, YARS2, YBX2, YBX3, YLPM1, YTHDC1, YTHDC2, YTHDF1, YTHDF2, YTHDF3, YWHAZ, ZC3H10, ZC3H11A, ZC3H12A, ZC3H12B, ZC3H12C, ZC3H13, ZC3H14, ZC3H15, ZC3H18, ZC3H3, ZC3H4, ZC3H6, ZC3H7A, ZC3H7B, ZC3H8, ZC3HAV1, ZCCHC17, ZCCHC3, ZCCHC7, ZCCHC8, ZCCHC9, ZCRB1, ZFC3H1, ZFP36, ZFP36L1, ZFP36L2, ZFR, ZFR2, ZGPAT, ZNF106, ZNF207, ZNF239, ZNF326, ZNF385A, ZNF579, ZNF598, ZNF638, ZNF74, ZNF768, ZNFX1, ZNHIT6, ZRANB2
Column: krnb-15-01-1391436-s004.xlsx-FrameShiftDel-RBP
Caption: Supp_Tab2.xlsx

Genes (622): A1CF, AATF, ABCF1, ACIN1, ACO1, ADARB2, AGO1, AGO2, AGO3, AHNAK, AKAP1, AKAP17A, AKAP8, ALDOA, ALG13, ALKBH8, ANKHD1, ANKRD17, ANXA11, ANXA2, APEX1, API5, APOBEC3H, AQR, ARF1, ARHGEF1, ASS1, ATP5F1A, ATXN2L, BAG4, BCLAF1, BMS1, BOLL, BOP1, BUD13, BUD23, BYSL, BZW1, C1orf35, C1orf52, CACTIN, CALR, CASC3, CCAR1, CCAR2, CCDC137, CCDC47, CCDC59, CCDC86, CCDC9, CCDC9B, CCT3, CCT4, CCT6A, CDC40, CDC5L, CDK13, CDKN2A, CEBPZ, CELF1, CELF6, CFAP65, CHD2, CHD3, CHERP, CLASRP, CLTC, CMSS1, CNN3, CNOT1, CNOT4, COL14A1, CORO1A, CPEB1, CPEB2, CPEB3, CPEB4, CPNE3, CPSF7, CSDE1, CSTF2T, CSTF3, CWC15, DAP3, DARS1, DAZAP1, DBR1, DCAF13, DCD, DDX17, DDX18, DDX23, DDX24, DDX28, DDX39B, DDX3X, DDX43, DDX47, DDX5, DDX50, DDX51, DDX53, DDX55, DDX6, DEK, DGKQ, DHX15, DHX16, DHX29, DHX30, DHX34, DHX36, DHX38, DHX57, DHX8, DHX9, DIAPH1, DIDO1, DIMT1, DIS3, DNAJC17, DNAJC2, DNAJC21, DNAJC8, DNTTIP2, DROSHA, DSP, DUS3L, DUSP11, DYNC1H1, DYNC1LI1, DZIP3, EED, EEF1A1, EEF1G, EEF2, EFTUD2, EIF1B, EIF3B, EIF4E2, EIF4ENIF1, EIF4G1, EIF4G2, EIF4G3, EIF4H, EIF5B, ELAPOR1, ELAVL1, ELAVL2, ELAVL3, ELAVL4, EMG1, ENO1, ENOX1, EPPK1, ERAL1, ESF1, ESRP1, EWSR1, EXOSC10, FAM120A, FAM133B, FARSA, FARSB, FASN, FASTKD1, FASTKD3, FASTKD4, FASTKD5, FBL, FDPS, FIP1L1, FKBP4, FLNA, FLNB, FNDC3B, FRG1, FUBP1, FUBP3, FXR1, FXR2, G3BP1, GANAB, GCN1, GEMIN5, GFM1, GIGYF2, GNL2, GNL3, GOLGB1, GPATCH4, GPATCH8, GRB2, GRN, GRWD1, GSPT1, GSPT2, GTF2F1, GTPBP1, GTPBP10, H1-0, H1-2, H1-5, H4C8, HDAC2, HDGF, HDLBP, HEATR1, HEATR6, HELZ, HELZ2, HERC5, HK2, HNRNPA1L2, HNRNPA2B1, HNRNPA3, HNRNPAB, HNRNPC, HNRNPCL1, HNRNPD, HNRNPDL, HNRNPK, HNRNPL, HNRNPM, HNRNPUL1, HNRNPUL2, HSD17B10, HSP90AB1, HSPA8, HSPD1, HSPG2, HTATSF1, HUWE1, IFI16, IFIT2, IFIT5, IGF2BP3, ILF3, IMP3, ISG20L2, JUN, KHDRBS1, KHDRBS2, KHSRP, KIF1C, KMT2C, KNOP1, KPNB1, KRI1, KTN1, L1TD1, LARP1, LARP1B, LARP4, LARP4B, LARP7, LEMD3, LENG9, LGALS1, LGALS3, LIN28B, LLPH, LRP1, LRPPRC, LRRC47, LSM14A, LUC7L2, LUC7L3, LYAR, MACF1, MAK16, MAP4, MARF1, MAZ, MBNL1, MBNL2, MCM3AP, MCTS1, MDH2, MDN1, MECP2, MEPCE, MEX3A, MFAP1, MKI67, MKRN2, MKRN3, MOV10L1, MPHOSPH10, MRM1, MRM3, MRPL13, MRPL21, MRPL37, MRPL43, MRPL9, MRPS12, MRPS14, MRPS30, MRPS31, MRPS5, MRPS7, MSI1, MTHFSD, MTIF2, MTO1, MTPAP, MYH9, MYO18A, NAA15, NBPF10, NCBP1, NELFE, NFX1, NKRF, NLRP11, NMD3, NOC3L, NOL6, NOL7, NOL8, NOLC1, NOM1, NOMO1, NONO, NOP14, NOP16, NOP58, NOVA1, NOVA2, NPM1, NPM3, NSRP1, NSUN6, NUDT21, NUFIP1, NUFIP2, NUP42, NVL, OASL, OLA1, OTUD4, PA2G4, PABPC1, PABPC3, PABPC4, PABPC4L, PABPN1, PAN3, PARP1, PARP10, PARP14, PATL1, PCBP2, PCDH20, PCSK9, PDCD11, PDIA3, PEF1, PEG10, PELP1, PES1, PHF6, PKN2, PLEC, PNISR, PNO1, POLDIP3, POLR1F, POLR1G, POLR2A, PPAN, PPARGC1A, PPHLN1, PPP1R10, PPRC1, PRDX1, PRKDC, PRP4K, PRPF38B, PRPF40A, PRPF8, PRRC2A, PRRC2B, PRRC2C, PSIP1, PSPC1, PTCD1, PTCD3, PUM1, PUM3, PUS7, PWP2, QKI, R3HDM1, R3HDM2, RADX, RAVER1, RAVER2, RBBP6, RBFOX1, RBM10, RBM11, RBM12B, RBM14, RBM15, RBM15B, RBM19, RBM20, RBM25, RBM26, RBM27, RBM28, RBM33, RBM34, RBM39, RBM43, RBM44, RBM45, RBM46, RBM47, RBM4B, RBM5, RBM6, RBMX, RBMXL1, RBMXL2, RBPMS, RDX, REPIN1, RIMS1, RNPC3, RO60, ROCK2, RPF1, RPGR, RPL10A, RPL11, RPL15, RPL18A, RPL22, RPL24, RPL3, RPL5, RPL8, RPN1, RPS14, RPS21, RPS23, RPS28, RPS9, RRBP1, RRP12, RRP36, RRP8, RRP9, RRS1, RSL1D1, RTCB, RTN4, SAFB, SAFB2, SAMD14, SAMD4A, SAMD4B, SAMSN1, SAP18, SART3, SCAF11, SCAF4, SCAF8, SEC23IP, SEC61B, SECISBP2, SERBP1, SETD1A, SETD1B, SF3A2, SF3B2, SF3B3, SF3B4, SFPQ, SFSWAP, SLC3A2, SLTM, SLX9, SMC1A, SND1, SNIP1, SNRNP200, SNRPB, SNRPC, SNRPE, SNTB2, SON, SORBS2, SPATS2L, SPEN, SPOUT1, SPTAN1, SRBD1, SRFBP1, SRP68, SRP72, SRPK2, SRPRA, SRRM2, SRRT, SRSF1, SRSF11, SRSF2, SRSF3, SSB, STAU2, SUCLG1, SUGP2, SUMO2, SUPT16H, SUPT6H, SURF6, SYNCRIP, SYNE1, SYNJ1, SYNJ2, TAF15, TCERG1, TCF20, TCF25, TCOF1, TDRD10, TDRD3, TEP1, TEX10, THRAP3, THUMPD1, THUMPD2, TIAL1, TLR2, TMA16, TMEM63A, TNPO1, TNRC6A, TNRC6B, TNRC6C, TNS1, TOE1, TOP1, TOP2A, TRIM25, TRIM56, TRIM71, TRIP6, TRMT10A, TRMT1L, TSFM, TSLIG3A, TTC14, TUBB2B, TUT4, TUT7, U2AF2, U2SURP, UBC, UBE2D3, UBE2O, UBFD1, UNK, UPF3B, URB2, USP10, USP36, UTP14A, UTP20, UTP25, UTP3, VCP, VIRMA, WBP11, WDR33, WDR6, WDR75, XIRP1, XPO5, XRCC5, XRCC6, XRN1, YBX2, YBX3, YLPM1, YTHDC1, YTHDC2, YTHDF2, YWHAZ, ZBTB11, ZC3H10, ZC3H11A, ZC3H12A, ZC3H12B, ZC3H13, ZC3H14, ZC3H15, ZC3H18, ZC3H3, ZC3H4, ZC3H6, ZC3H7B, ZCCHC7, ZCCHC8, ZCCHC9, ZCRB1, ZFC3H1, ZFP36L1, ZFP36L2, ZFR, ZGPAT, ZNF106, ZNF326, ZNF346, ZNF638, ZNF74, ZNFX1, ZRANB2
Column: krnb-15-01-1391436-s004.xlsx-FrameShiftIns-RBP
Caption: Supp_Tab2.xlsx

Genes (488): A1CF, ABCF1, ABT1, ACIN1, ACTN1, ADARB2, ADD1, AEN, AGO2, AHNAK, AKAP1, AKAP8, AKAP8L, ALG13, ALKBH8, ANKRD17, ANP32B, APEX1, APOBEC3H, APTX, ARCN1, ARHGEF1, ARL6IP4, ATP5F1A, ATXN2, ATXN2L, BMS1, BOP1, C14orf93, C1orf35, CACTIN, CALR, CANX, CCAR1, CCAR2, CCDC124, CCDC47, CCDC9, CDC42EP4, CDK11B, CDK13, CDKN2A, CEBPZ, CELF2, CELF3, CELF5, CFAP65, CHD2, CHD3, CHERP, CIRBP, CLASRP, CLK3, CLNS1A, CLTC, CNOT1, CNOT4, CPEB3, CPEB4, CPSF6, CPSF7, CRNKL1, CSDE1, CSNK1E, CSTF2T, DAZAP1, DBR1, DCN, DDX10, DDX17, DDX24, DDX3X, DDX46, DDX47, DDX50, DDX54, DEK, DHX15, DHX29, DHX30, DHX34, DHX36, DHX38, DHX57, DHX8, DHX9, DIAPH1, DIDO1, DKC1, DSP, DUSP11, DUSP14, DYNC1H1, EED, EEF1A1, EEF2, EIF1AX, EIF2S2, EIF3A, EIF3C, EIF3CL, EIF3G, EIF3H, EIF3L, EIF4A2, EIF4G1, EIF4G2, EIF4G3, EIF4H, EIF5, EIF5B, ELAC2, ENO1, EPPK1, ESF1, ESRP1, ESRP2, EWSR1, EXOSC9, FAM120A, FAM120C, FAM133B, FAM50A, FARSA, FASN, FAU, FDPS, FKBP3, FLNB, FLYWCH2, FMR1, FNDC3A, FRG1, FSAF1, FTSJ3, FUS, FXR2, GCN1, GIGYF2, GNL3, GNL3L, GOLGB1, GPATCH8, GSPT1, GSPT2, GTF2E2, GTF2F1, GTPBP4, H1-0, H1-10, H1-2, H1-4, H1-5, HDAC2, HDGF, HEATR1, HEXIM1, HLTF, HMGB1, HMGB2, HMGB3, HNRNPA0, HNRNPAB, HNRNPC, HNRNPCL1, HNRNPD, HNRNPH1, HNRNPK, HNRNPM, HNRNPR, HNRNPU, HNRNPUL1, HSP90AA1, HSP90AB1, HSP90B1, HSPA8, HSPG2, HTATSF1, HUWE1, ILF2, IPO5, IREB2, KHDRBS1, KHDRBS2, KIF1C, KMT2C, KRI1, KRT18, KTN1, L1TD1, LARP1, LARP4, LARP4B, LENG9, LGALS3, LRP1, LRRC59, LSG1, LSM1, LYAR, MACF1, MARF1, MARK2, MATR3, MAZ, MDH2, MDN1, MECP2, MEPCE, METAP2, MEX3A, MEX3B, MEX3C, MKI67, MPHOSPH10, MRM3, MRPS18C, MRPS28, MRPS30, MTIF2, MTPAP, MTREX, MYBBP1A, MYH9, MYO18A, NAP1L1, NASP, NAT10, NBPF10, NCBP1, NCBP3, NELFE, NFX1, NKAP, NOA1, NOLC1, NOM1, NOP53, NOP56, NOP58, NOSIP, NSA2, NSUN5, NUCLEOLIN, NUDT16L1, NUFIP2, NXF1, OLA1, OTUD4, PABPC3, PABPC4, PABPN1, PARP1, PARP14, PCSK9, PDAP1, PDCD11, PDIA4, PELP1, PES1, PFN1, PLEC, PNISR, PNN, POLR1F, POLR1G, POLR2A, POLR2B, POLRMT, PPARGC1B, PPIG, PPP1CC, PPP1R10, PRDX1, PRMT1, PRP4K, PRPF31, PRPF8, PRRC2A, PRRC2B, PRRC2C, PSIP1, PSMD4, PTCD1, PUF60, PUM1, PUM2, PURA, PURB, PUS7, PWP2, R3HDM1, R3HDM2, RACK1, RBBP6, RBFOX2, RBM10, RBM12, RBM15B, RBM24, RBM25, RBM33, RBM34, RBM4, RBM44, RBM46, RBM47, RBM5, RBMS2, RBMX, RBPMS, RC3H2, RCAN2, RCC2, REXO4, RO60, RPGR, RPL10A, RPL18A, RPL19, RPL22, RPL23A, RPL3, RPL35, RPL35A, RPL5, RPL6, RPL7, RPL7A, RPLP0, RPS11, RPS19BP1, RPS25, RPS27, RPS27A, RPS3, RPS7, RRBP1, RRP1, RRP12, RRP1B, RRP36, RRP8, RRP9, RRS1, RSL1D1, RSRC2, RTCB, RTF1, SAFB, SAFB2, SAMD4B, SARS2, SART3, SBDS, SCAF11, SCAF4, SCAF8, SEC23IP, SEC63, SECISBP2, SETD1A, SF1, SF3A1, SF3A2, SF3B2, SFMBT2, SFPQ, SFSWAP, SLC25A5, SMC1A, SMG1, SNIP1, SNRPD1, SON, SORBS2, SPATS2, SPEN, SPTAN1, SPTBN1, SRP14, SRP54, SRP68, SRP72, SRPK2, SRPRA, SRRM1, SRRM2, SRRT, SRSF11, SRSF2, SRSF4, SSB, SSR1, SSRP1, STIP1, SUPT16H, SUPT6H, SURF2, SYNCRIP, SYNJ1, SYNJ2, TAF15, TASOR, TBL3, TCERG1, TCF20, TCOF1, TCP1, TDRD3, TENT5A, TEP1, TES, THUMPD3, TIPARP, TLR2, TMEM63A, TNPO1, TNRC6A, TNRC6B, TNS1, TOP1, TOP2A, TPR, TRA2A, TRA2B, TRAP1, TRMT44, TRMT6, TSFM, TSLIG3B, TSR1, TUBB2B, TUT7, U2AF2, UBC, UBE2N, UBTF, UNK, UPF3B, URB2, USP36, UTP14C, UTP3, UTP6, VCP, VIRMA, WBP11, WDR33, XIRP1, XPO1, XPO5, XRCC5, XRN1, YBX2, YLPM1, YTHDC1, YTHDF1, YTHDF2, YWHAH, ZC3H12A, ZC3H12B, ZC3H13, ZC3H15, ZC3H18, ZC3H3, ZC3H4, ZC3H6, ZC3H7A, ZC3H7B, ZC3HAV1, ZCCHC17, ZCCHC3, ZCCHC8, ZFC3H1, ZFP36, ZFP36L1, ZFP36L2, ZFR, ZNF106, ZNF207, ZNF326, ZNF598, ZNF638, ZNF74, ZNF768, ZNFX1, ZRSR2
Column: krnb-15-01-1391436-s004.xlsx-InframeDeletion-RBP
Caption: Supp_Tab2.xlsx

Genes (100): ACIN1, ADD1, AHNAK, ALYREF, CACTIN, CAST, CDK11B, CDKN2A, CFAP65, CHERP, CNOT1, CPEB2, CTNNA1, DBR1, DDX10, DDX3X, DIAPH1, DKC1, DYNC1H1, EIF5, EIF5B, EPPK1, FAM120A, FAM120C, FLNB, FNDC3A, GIGYF2, GPATCH4, GSPT1, HDAC2, HEXIM1, HMGB3, HNRNPA0, HSP90AA1, HSPA8, KMT2C, KRI1, L1TD1, LARP1, LRRC59, MAK16, MAP4, MARF1, MEX3C, MPHOSPH10, MRPS30, MYBBP1A, MYH9, NOP14, NOP9, NUP42, PABPC3, PCSK9, PELP1, PLEC, PPARGC1B, PPHLN1, PRPF8, PUM3, R3HDM2, RALY, RBM10, RBM12, RBM28, RBMXL1, RBMXL3, RPGR, RPL14, RPL37A, RPS2, RPS27L, RRP12, RTRAF, SAMD4A, SCAF4, SECISBP2L, SETD1A, SF3A1, SND1, SRP14, SUPT6H, SYNCRIP, SYNE1, TCF20, TIAL1, TNRC6A, TNS1, TOP3B, TRA2B, U2AF1, UBA1, UBAP2, UBC, WDR43, ZC3H3, ZFP36L1, ZFR, ZNF579, ZNF598, ZNFX1
Column: krnb-15-01-1391436-s004.xlsx-InframeInsertion-RBP
Caption: Supp_Tab2.xlsx

Paper: PMC5786023 (part 1 of 4)
